Paper: PMC6123071
Gene lists read by software from the paper's tables and supplementary files (Rummagene). Names were converted to human gene symbols, whatever the organism studied; row order is not kept.

Column: cs-132-cs20171498.nxml--Gene_s
Caption: interrogation of mechanisms of the dermatological manifestations in specific autoinflammatory disorders. As summarised in **Table 1**  Monogenic autoinflammatory disorder summary tableADAM17TREX1RNASEH2BRNASEH2CRNASEH2ASAMHD1ADAR1MDA5NLRP1NLRC4COPAPLCγ2NOD2NLRP3SH3BP2ADA2IL-1RaIL-36RaIL10, IL10RA, IL10RBNLRP12PyrinSLC29A3A20MVKHOIL1HOIPNLRP7Lipin 2OtulinPSTPIP1PSMB8, PSMB9, PSMB4, PSMA3, POMPCARD14AP1S3STINGACP5TNFR1USP18POLA1
Genes (35): RNASEH2A, RBCK1, SH3BP2, STING1, IFIH1, NOD2, AP1S3, NLRC4, NLRP12, LPIN2, COPA, MEFV, NLRP1, NLRP7, POLA1, PSTPIP1, TNFAIP3, RNF31, ADAR, NLRP3, IL36RN, USP18, ACP5, SLC29A3, SAMHD1, OTULIN, ADAM17, MVK, PLCG2, CARD14, IL1RN, TREX1, RNASEH2B, RNASEH2C, ADA2

Column: cs-132-cs20171498.nxml--Protein
Genes (32): CARD14, TNFRSF1A, RNF31, NLRP7, ADA2, TNFAIP3, MVK, POLA1, USP18, NLRP3, RBCK1, RNASEH2B, SAMHD1, ADAM17, ADAR, SLC29A3, IL6R, COPA, NLRC4, RNASEH2C, PSTPIP1, NLRP12, IL36RN, RNASEH2A, NLRP1, STING1, TREX1, AP1S3, IFIH1, ACP5, NOD2, SH3BP2
